Gene lists read by software from the paper's tables and supplementary files (Rummagene). Names were converted to human gene symbols, whatever the organism studied; row order is not kept.

Genes (205): ABCF1, ABHD11, ABHD2, ACTB, ALCAM, ANXA2, AREG, ARFIP2, ARID4B, ARL5B, ASAH1, ATP1B1, ATP7B, B4GALT1, BDKRB2, BEX4, BNIP3L, BRINP3, C12orf75, C2CD4B, C3orf52, C6orf62, C7, CA2, CACNB3, CAPN13, CCDC74A, CCNI, CD24, CD55, CDC42EP1, CDR2, CLDN3, CLDN4, CLDN7, CLDND1, CLU, CPLANE1, CREB3L1, CRIP2, CSNK1A1, CTBP2, CTNNA1, CYTH2, DAPL1, DHRS7, DNAJC1, DNAJC12, DSP, DUSP10, DUSP4, DUSP8, ECM1, EGR2, EGR3, EPPK1, ETS2, EVL, EYA2, EZR, F11R, FGF13, FGFR1, FOSL1, FOXA1, FOXO3, FOXP1, FURIN, GALNT6, GFRA1, GLCE, GNAS, GOLM1, GPR160, GRIA2, GSTP1, GTF2I, HDLBP, HEBP2, HIF1A, HIVEP2, HS6ST3, HSD17B14, ICA1, IDS, IFNGR1, IGFBP5, IL6ST, IRF2BP2, ITPKC, JMJD1C, JUND, KCNK1, KDM5B, KDM6B, KIAA0040, KLF5, KLF6, KMO, LGI1, LMNA, LRP1B, LTF, LURAP1L, MACC1, MAFF, MAGED2, MAP1B, MAP3K8, MBOAT2, MCL1, MEF2D, MIA3, MIDEAS, MXI1, MYO6, NAB2, NCOA7, NEBL, NELL2, NFKB1, NFKBIZ, NIBAN1, NR4A1, NT5C2, NUCB2, OCLN, PALLD, PARM1, PARP1, PCMTD1, PERP, PHF3, PLCE1, PLEKHO1, PLXNB1, PMEPA1, POLR2J3, PPP1R15A, PTMS, PTP4A2, PTPRK, RAB11FIP1, RAB30, RAB3IP, RASEF, RGS10, RHOQ, RHOU, RND1, S100A16, SAT1, SEC16A, SERINC1, SF1, SHANK2, SHROOM3, SIAH2, SLC25A25, SLC26A2, SLC44A4, SLFN5, SMYD3, SOX4, SPARC, SQSTM1, SRF, SYBU, SYNGAP1, SYT1, TACSTD2, TANC2, TBC1D9, TCEAL9, TCIM, TEAD2, TMC4, TMEM150C, TMEM263, TNFAIP3, TNFRSF10B, TNFRSF12A, TNFRSF21, TNNT1, TRAF4, TRIB1, TRPS1, TSTD1, TTC3, TTC9, TUBA1A, UCP2, UGDH, VCL, VIM, VMP1, VSTM2A, WEE1, WFDC2, YWHAZ, ZBTB10, ZDHHC17, ZFAND5, ZSWIM6, ZYX
Column: 13058_2023_1617_MOESM2_ESM.xlsx-Table_S2-Unnamed_15

Genes (131): ADGRE5, AKAP13, ANXA1, ARHGDIB, ARHGEF1, ARL4C, ATP1B3, B2M, BCL11B, BIRC2, BIRC3, BTG1, CALM1, CCL5, CCND2, CD2, CD3D, CD3E, CD44, CD52, CD53, CD74, CD8A, CD96, CDC42SE2, CELF2, CEMIP2, CLEC2D, CNN2, CNOT6L, COTL1, CREM, CST7, CXCR4, CYLD, CYTH1, DDIT4, DOCK8, DUSP16, DUSP2, EEF1A1, EEF1B2, EEF1D, EMB, EML4, EMP3, ERAP2, ETS1, FAM107B, FAM177A1, FMNL1, FNBP1, FXYD5, FYB1, FYN, GNG2, GPR183, HCLS1, HCST, HIPK1, IDS, IFITM2, IL2RB, IL2RG, IL32, IL7R, ITM2A, JOSD1, LAPTM5, LCP1, LDHA, LEPROTL1, LIMD2, MACF1, MBNL1, MBP, MSN, NCOR2, NR3C1, NR4A3, PDCD4, PDE4B, PFKFB3, PFN1, PIK3R1, PIP4K2A, PLEKHA2, PTGER4, PTPRC, RAC2, RANBP2, RESF1, RGCC, RGS1, RGS2, RHOH, RNF19A, RORA, RUNX3, S100A4, SAMSN1, SARAF, SH3BGRL3, SH3KBP1, SKI, SLA, SLC2A3, SMAP2, SMCHD1, SPOCK2, SRGN, SRPRA, SRSF7, STK17B, STK4, TAP1, TENT5C, TGFB1, TLE5, TMSB4X, TNFAIP3, TNFRSF1B, TPT1, VIM, WIPF1, XAF1, YPEL5, ZC3HAV1, ZFP36, ZFP36L2, ZNF331
Column: 13058_2023_1617_MOESM2_ESM.xlsx-Table_S2-Unnamed_16

Genes (319): ACADSB, ACLY, ACSL3, ACTR2, ADAM10, AFF3, AGR2, AGTR1, AHNAK, AK5, AKR7A2, ALAD, ALDH3B2, ALDH4A1, ANXA2, ANXA6, AR, ARFGEF3, ARFIP2, ARHGAP32, ARHGDIB, ARHGEF12, ARHGEF38, ARL6IP5, ARLN, ASAH1, ASPH, ATP1B1, ATP6V1G1, B4GALT1, BAMBI, BHLHE40, BNIP3L, BRK1, BSPRY, BTG2, BZW1, C17orf58, CA12, CAB39L, CADPS2, CALM1, CALM3, CAMK2N1, CAPN8, CAPNS1, CAPZB, CCDC186, CCND1, CCNG2, CCNI, CD164, CD24, CD46, CD9, CD99, CDH1, CERS2, CERS6, CHD1L, CHMP4B, CIRBP, CLTC, CLU, CNN3, COMT, COPZ1, COX6C, COXFA4, CPB1, CRABP2, CRACR2B, CSNK1A1, CTSB, DACH1, DBI, DDIT4, DDX17, DDX5, DEFB1, DEGS2, DHCR24, DHRS7, DSP, DSTN, DUSP16, DUSP4, DUSP6, EFHD1, ELAPOR1, EMP1, ERBB2, ERBB3, ERBB4, ERGIC1, ERMP1, ETFA, EZR, FAM241A, FARP1, FASN, FBXL3, FGFR4, FOS, FOXA1, FOXO3, FRMD6, G6PC3, GALNT6, GATA3, GDE1, GGT6, GNAS, GOLGB1, GOLM1, GRB2, GTF2I, H1-0, H2AC6, H2AJ, H2BC5, H3-3A, HBP1, HERPUD1, HES1, HNMT, HSD17B4, IDH1, IL13RA1, IQGAP1, IRF2BP2, ITGAV, ITM2B, JARID2, JUP, KCNMA1, KDM5B, KIF13B, KRT15, KRT18, KRT7, KRT8, KTN1, LAMP1, LDHB, LDOC1, LIMA1, LIMCH1, LRP10, LRRFIP1, LURAP1L, MAGED1, MAGED2, MAGI3, MAL2, MARCKSL1, MCL1, MEGF9, MGAT4A, MGP, MGST1, MLPH, MORF4L2, MPHOSPH6, MSI2, MSX2, MUCL1, MXD4, MYL12B, MYO6, NAPA, NBL1, NECTIN2, NFIA, NHERF1, NQO1, NTN4, NUCB2, NUDT4, OAZ1, PBX1, PDIA3, PDLIM5, PEBP1, PEG10, PGRMC1, PIK3R3, PLAT, PLD3, PLEKHF2, PLGRKT, PLK2, PMP22, PON2, PPIC, PRDX3, PRKAB2, PRKAR1A, PRLR, PRSS23, PSAP, PTP4A2, PXMP4, QPRT, RAB11A, RAB14, RAB27B, RAB3D, RAB5B, RALGPS2, RASEF, RBM47, RBPMS, RDH11, REEP5, RERE, RHBDD2, RHOB, RHOQ, RND3, RNF11, RTL8C, RXRA, RYBP, S100A10, S100A11, S100A16, SARAF, SAT1, SC5D, SCARB2, SCD, SCP2, SDC1, SEC61B, SEL1L, SELENBP1, SELENOW, SEMA4B, SERF2, SERINC1, SERINC2, SERP1, SESN1, SH3BGRL, SH3BP4, SIX1, SLC12A2, SLC16A2, SLC40A1, SLC7A8, SMDT1, SMIM14, SMS, SNRPN, SPDEF, SPINT1, SPINT2, SPOPL, SPRED2, SPTLC2, SPTSSA, SREBF1, SRP14, SRSF5, ST8SIA6, STT3B, SUSD4, SYNGR2, SYTL2, TAX1BP1, TBX3, TCEAL1, TCEAL3, TCEAL4, TFAP2A, TFAP2B, TGFB3, TLE3, TM4SF1, TMBIM6, TMC5, TMED10, TMEM205, TMEM45A, TMEM50A, TMEM59, TMSB4X, TMT1A, TNFSF10, TOB1, TOM1L2, TOP1, TOP2B, TPM1, TRIB2, TRPS1, TSC22D1, TSPAN15, TSTD1, TTC6, TUBG2, UBA1, UBE3A, UBL3, UBXN4, UCP2, USP22, VAV3, VMP1, XBP1, YPEL5, YWHAB, ZFAND5, ZFP36L1, ZKSCAN1, ZNF24, ZNF385A, ZNRF2
Column: 13058_2023_1617_MOESM2_ESM.xlsx-Table_S3-Supplementary_Table_3_Cluster-specific_expressed_gene_lists_in_PDO180_P6_and_PDO210_P8

Genes (79): A2M, AARD, ACTN1, ANKH, ANXA1, APOE, APP, ARL4A, ARL4C, BTG1, C2, CALD1, CD59, CD82, CHI3L1, CHIC2, CITED4, CMTM7, CRIM1, CRYAB, CYP1B1, DMD, DPYSL2, EEF1A1, EEF2, EGR1, ETV6, FBLN5, FBXO32, FGFR1, FZD7, GABRP, GUCY1A1, ID4, IRX1, KIT, KLK5, KRT14, KRT17, KRT5, KRT81, LENG8, LGALS1, LGR4, LTF, LY6E, MFGE8, MPZL1, MYL9, NAV2, NCALD, NCOR2, NDRG2, NFIB, NFIX, NGFR, NPC2, NTRK2, PABPC1, PIK3R1, PLXDC2, PPP3CA, PROM1, PTPN14, RARRES1, SFRP1, SLC25A37, SOX9, SPARC, SSBP3, STAC2, TAGLN, TANK, TCF7L1, TCF7L2, TFAP2C, TPT1, TSHZ2, VIM
Column: 13058_2023_1617_MOESM2_ESM.xlsx-Table_S3-Unnamed_1

Genes (633): AARS1, ABCE1, ABHD11, ABHD5, ACADM, ACAT2, ACP1, ACTL6A, ACTR1B, ADAT1, ADRM1, AHCY, AKR7A2, AKT1, ALYREF, AMD1, ANAPC11, ANLN, ANP32B, ANP32E, ANXA5, AP2S1, APEX2, API5, APRT, ARL3, ARPC1A, ARPC5L, ASF1B, ASNSD1, ATAD2, ATL3, ATP1B3, ATP5IF1, ATP5MC1, ATP5MC3, ATP5PF, ATP6V0B, BAG5, BANF1, BAZ1B, BIRC5, BOLA2B, BOLA3, BRCA1, BRCA2, BRCC3, BRI3BP, BTG3, BUB3, C3, C8orf33, CACYBP, CALM1, CALR, CALU, CAMK2N1, CAMTA1, CAND1, CARHSP1, CASP2, CASP8AP2, CBX1, CBX3, CBX5, CCDC14, CCDC34, CCNE2, CCP110, CCT2, CCT5, CCT6A, CCT8, CDC6, CDCA4, CDK1, CDK2, CDK4, CDKN1A, CEBPZ, CENPB, CENPF, CENPK, CENPN, CENPQ, CENPU, CENPX, CEP15, CEP57, CEP78, CFL1, CHAF1A, CHAMP1, CHCHD1, CHCHD10, CHCHD2, CHD1L, CHEK1, CISD2, CKAP2, CKS1B, CKS2, CLNS1A, CLSPN, CNOT9, CNTNAP2, COMMD4, COMTD1, COPS6, COX8A, CPSF3, CRABP2, CS, CSE1L, CSNK2B, CTSH, CTXN1, CUTA, CXCR4, CYC1, CYCS, DBF4, DCTPP1, DCXR, DDX21, DDX46, DDX50, DEK, DHCR24, DHFR, DHTKD1, DHX9, DKC1, DLST, DNAJA1, DNAJC21, DNAJC9, DNMT1, DPM1, DPM2, DPY30, DPYSL2, DSN1, DTL, DUT, DYNC2I2, DYNLL2, E2F1, EBP, ECHS1, ECT2, EEF1B2, EI24, EIF1AX, EIF2AK2, EIF2S1, EIF2S2, EIF3B, EIF4A1, EIF4A3, EIF4E, EIF4EBP1, EIF4EBP2, EIF5, EIF5A, EIF5B, EIF6, ELAVL1, ELF2, ELOC, ELOVL6, EMC6, EMP2, ENO1, EPHX1, ERH, ESCO2, EXOSC8, EXOSC9, EZH2, FADS2, FAM111A, FAM111B, FANCI, FANCL, FARSB, FASN, FBL, FBXO21, FBXO5, FDPS, FEN1, FH, FKBP4, FN3KRP, FNDC10, FOXRED2, FRG1, FUS, GAPDH, GCSH, GDI2, GGCT, GGH, GINM1, GINS1, GINS2, GLO1, GMNN, GMPS, GNPNAT1, GPAA1, GPD2, GPX4, GSTCD, GTF3A, GTPBP4, H2AX, H2AZ1, H2AZ2, H3-3A, H4C3, HACD3, HAT1, HAUS1, HDAC2, HELLS, HILPDA, HINT1, HLTF, HMCES, HMGA1, HMGB1, HMGB2, HMGB3, HMGCS1, HMGN1, HMGN2, HMGXB4, HNRNPA2B1, HNRNPA3, HNRNPAB, HNRNPD, HNRNPF, HNRNPR, HNRNPU, HNRNPUL1, HSDL2, HSP90AA1, HSPA14, HSPA8, HSPA9, HSPD1, HSPE1, HSPH1, HTATSF1, ICMT, IDH2, IDI1, IER3IP1, IFT25, IGFBP2, IGFBP7, ILF3, IMMT, INSIG1, IPO7, IPO9, IQGAP2, ISOC1, ISYNA1, ITGB3BP, JPT2, KDELR2, KHDRBS1, KHSRP, KIF11, KIF20B, KIF5C, KLHL23, KMT5A, KNOP1, KPNA2, KPNB1, KYAT3, LDHB, LMNB1, LNPK, LRRC58, LRRC59, LRRCC1, LSM12, LSM2, LSM3, LSM4, LSM5, LSM8, MACROH2A1, MAD2L1, MAD2L2, MAL2, MAN2A1, MAPK13, MAPK3, MAPK9, MAPRE1, MATR3, MAZ, MBD4, MCM10, MCM2, MCM3, MCM4, MCM5, MCM6, MCM7, MCUB, MDK, MEA1, MELK, MESD, MIS18A, MIS18BP1, MKI67, MLH1, MNS1, MOCS2, MSH2, NAA15, NAA50, NABP2, NAE1, NAP1L1, NASP, NBL1, NCAPG, NDUFA6, NDUFAF8, NDUFB2, NDUFS1, NDUFS8, NET1, NETO2, NEU1, NFATC2IP, NFIC, NHP2, NIBAN1, NIFK, NIPA2, NMD3, NME1, NME4, NOLC1, NONO, NOP14, NOP56, NOP58, NPM1, NR2F6, NSD2, NT5DC2, NUBP2, NUCKS1, NUCLEOLIN, NUDT21, NUDT5, NUP153, NUP50, NUP62, NUP88, NUTF2, NXPH4, ORC6, P4HB, PA2G4, PABPC4, PAICS, PARP1, PATL1, PCK2, PCLAF, PCMT1, PCNA, PDHA1, PDIA6, PDS5B, PFN1, PGAM1, PGK1, PHB1, PHF10, PHGDH, PHPT1, PIGX, PIH1D1, PKMYT1, PLOD2, PLP2, PLSCR1, PMS1, PNP, POLD2, POLD3, POLE2, POLE3, POLE4, POLR2H, POLR2I, POLR2J, PPDPF, PPIA, PPIF, PPM1G, PPP1CC, PPP1R7, PRDX2, PRKACA, PRKDC, PRXL2A, PRXL2B, PSIP1, PSMA7, PSMC3, PSMD1, PSMD14, PSMD2, PSME3IP1, PSMG2, PSMG3, PTBP1, PTGES3, PTMA, PXMP2, PYGO2, RAB3IP, RAD1, RAD23A, RAD51AP1, RAI14, RAN, RANBP1, RB1, RBBP4, RBBP7, RBBP8, RBM17, RBMX, RCC1, RCC2, RCN2, RDX, RECQL, REEP6, RFC1, RFC3, RFC4, RFC5, RFWD3, RIF1, RMI1, RNPS1, ROCK2, RPA1, RPA2, RPA3, RPAP3, RRM1, RRM2, RSRC1, RTN3, RUSC1, SAE1, SAMD1, SCAF1, SCCPDH, SELENOK, SELENOW, SERBP1, SET, SF3A2, SF3A3, SF3B2, SF3B4, SFN, SFXN1, SH3GL1, SHMT2, SIVA1, SIX1, SKA2, SLC16A2, SLC1A4, SLC1A5, SLC25A1, SLC25A11, SLC25A39, SLC25A5, SLC39A6, SLC71A2, SLFN11, SLFN13, SMC1A, SMC2, SMC3, SMC4, SMC5, SMC6, SNAP29, SNRPA, SNRPA1, SNRPB, SNRPD1, SNRPD3, SNRPF, SNRPG, SNU13, SNX5, SOD2, SPART, SPATS2, SPCS1, SPDL1, SQLE, SRM, SRP9, SRRM1, SRRT, SRSF10, SRSF2, SRSF3, SRSF7, SSRP1, STARD7, STK24, STMN1, STT3A, SUCLG1, SUMO2, SUMO3, SUPT16H, SUZ12, SVIP, SYCP2, SYNCRIP, SYNE2, TARS1, TCEA1, TCERG1, TCP1, TECR, TEX261, TFAM, TFDP1, TFRC, THOC3, TIAL1, TIMELESS, TIMM10, TIMM21, TIMM23, TK1, TMA7, TMEM106C, TMEM109, TMEM18, TMEM237, TMEM238, TMEM70, TMEM97, TMPO, TMX1, TOP2A, TOPBP1, TP53, TPGS2, TPI1, TPM3, TPRKB, TPX2, TRA2B, TRIM28, TRIM37, TRIR, TSEN34, TST, TUBA1B, TUBB, TUBB4B, TUBG1, TXNDC17, TYMS, U2AF2, UBA2, UBAC1, UBE2I, UBE2M, UBE2N, UBE2S, UBE2T, UBR7, UBXN2A, UCHL5, UMPS, UNG, UQCC2, UQCR10, UQCRH, UQCRQ, USP1, USP14, UTP11, UTP4, VDAC2, VDAC3, VKORC1, VPS29, WBP11, WDR76, WSB2, WTAP, XPO1, XRCC5, XRCC6, XRN2, YBX1, YWHAE, YWHAH, ZDHHC6, ZFP91, ZNF106, ZNF43, ZWINT
Column: 13058_2023_1617_MOESM2_ESM.xlsx-Table_S3-Unnamed_2

Genes (280): ACTL6A, ADD3, ANLN, ANP32B, ANP32E, ARHGAP11A, ARL6IP1, ASPM, ATP5IF1, AURKA, AURKB, BCL2L12, BIRC5, BRD8, BUB1, BUB1B, BUB3, C4A, CALM2, CALM3, CBX1, CBX3, CBX5, CCDC18, CCDC34, CCDC59, CCNA2, CCNB1, CCNB2, CCNF, CDC20, CDC25B, CDC27, CDCA2, CDCA3, CDCA8, CDK1, CDK5RAP2, CDKN2C, CDKN3, CENPA, CENPE, CENPF, CENPN, CENPU, CENPW, CEP55, CEP70, CEP78, CGGBP1, CHRAC1, CKAP2, CKAP2L, CKAP5, CKS1B, CKS2, CNIH4, CNTRL, COA6, COX17, COX8A, CSE1L, CTCF, DBF4, DEK, DEPDC1, DEPDC1B, DHFR, DHTKD1, DIAPH3, DLGAP5, DNAJC8, DYNLL1, EBP, ECT2, EIF4G2, EIF5A, ESRP1, EZH2, FAABTP, FANCI, FBXL5, FBXO5, FDFT1, FOXM1, FUBP1, G2E3, GAS2L3, GGCT, GGH, GOT1, GPSM2, GTF2A1, GTSE1, H1-10, H2AX, H2AZ1, H2AZ2, H3-3B, HDGF, HINT1, HJURP, HMG20B, HMGB1, HMGB2, HMGB3, HMGN1, HMGN2, HMMR, HNRNPA1, HNRNPA2B1, HNRNPA3, HNRNPH1, HNRNPH3, HNRNPL, HNRNPM, HNRNPR, HP1BP3, HSP90AA1, HSP90B1, HYLS1, ILF2, IQGAP3, ITGB3BP, JPT1, KBTBD2, KHDRBS1, KIF11, KIF14, KIF18A, KIF18B, KIF20A, KIF20B, KIF22, KIF23, KIF2C, KIF4A, KIF5B, KIFC1, KMT5A, KNL1, KNSTRN, KPNA2, LGALS1, LMNB1, LSM3, LSM4, LSM5, MACROH2A1, MAD2L1, MAP7D1, MARCKS, MDC1, MDH1, MELK, MIS18A, MIS18BP1, MKI67, MTCL2, MYEF2, MZT1, NASP, NCAPD2, NCAPD3, NCAPG, NCAPH, NDC1, NDC80, NDE1, NEK2, NEURL1B, NSD2, NUCKS1, NUF2, NUP37, NUSAP1, ODF2, ORMDL2, PARPBP, PBK, PCLAF, PDCD5, PFN1, PIMREG, PLEKHA5, PLK1, PLP2, PMF1, PNRC2, POLR2K, PPIA, PPP2R5C, PRC1, PRR11, PSIP1, PSMD10, PSMD14, PTGES3, PTMA, PTMS, PTTG1, RACGAP1, RAD21, RAD23A, RAD51AP1, RAN, RANGAP1, RBMX, REEP4, RFC3, RHEB, RNASEH2C, RNF26, RPA3, RRM1, SAE1, SAPCD2, SCLT1, SEPHS1, SF3B2, SFPQ, SGO1, SGO2, SHMT1, SKA2, SKA3, SLC25A5, SMC2, SMC4, SNRPC, SNRPD1, SNRPF, SNRPG, SOX11, SPA17, SPAG5, SPC25, SPDL1, SRSF3, SS18, SSRP1, STIP1, STMN1, SUN2, SYNE2, TACC3, TIMM10, TK1, TMEM106C, TMEM18, TMEM237, TMEM258, TMPO, TMSB15A, TMT1A, TNPO3, TOP2A, TPRKB, TPX2, TROAP, TTF2, TTK, TUBA1B, TUBA1C, TUBB, TUBB4B, TYMS, UBALD2, UBE2C, UBE2S, UBE2T, USP16, WEE1, XPO1, XRCC5, YBX1, YWHAH, ZDHHC20, ZWILCH, ZWINT
Column: 13058_2023_1617_MOESM2_ESM.xlsx-Table_S3-Unnamed_3

Genes (346): ABCC3, ACTB, ACTG1, ACTN1, ACTN4, ADAM9, ADGB, AGRN, AHR, ALDH3A2, AMOTL2, ANKRD13A, ANKRD36C, ANXA1, ANXA11, ANXA2, ANXA3, APLP2, APP, AREG, ARHGAP29, ARL2, ARL4C, ARSJ, ATP2A2, ATP2C1, ATP6V0E1, B4GALT5, BACE2, BAX, BCL2L1, BICD1, BPGM, BRI3, C5, CACNG4, CALD1, CALM2, CAPN1, CAPN2, CAVIN1, CCDC50, CCN1, CCN2, CD151, CD44, CD47, CD63, CDC42EP1, CDC50A, CDCP1, CDH2, CDH3, CDKN1A, CDR2, CDV3, CEMIP2, CITED2, CLDN1, CLIC1, CLIP1, CMTM3, CNN2, CNN3, COL12A1, CORO1C, COTL1, CPE, CPEB2, CRIM1, CRIP2, CRYBG1, CSRP1, CSTB, CTNNA1, CTSZ, CTXN1, CUL4B, CXCL16, CYP4X1, CYTH2, DBN1, DCBLD2, DHX32, DKK1, DMKN, DNAJB1, DOCK5, DPYSL2, DSG2, DST, DSTN, DTNA, DYNC1H1, EDN1, EFNA5, EGLN3, EIF1, EIF4G2, ENC1, EPPK1, ESYT2, F2R, FAM107B, FAM114A1, FBLIM1, FBXO7, FHL2, FILIP1L, FJX1, FLII, FLNA, FLNB, FOSL2, FSCN1, FSTL1, FTH1, FTL, FXYD5, GABARAPL1, GADD45A, GAPDH, GAS6, GIPC1, GLYATL2, GNB1, GNG12, GPRC5A, GRAMD2B, GSN, GSTM3, H3-3B, HERC4, HIGD1A, HINT1, HSPB1, HTATIP2, ID4, IDS, IFFO2, IFNGR1, IGF2R, IGFBP2, IGFBP5, IL32, ILK, INHBB, ITGA3, ITGB1, ITGB6, ITGB8, JAK1, JPT1, JUND, KLF6, KLK10, KLK5, KLK6, KLK7, KRT17, KRT23, KRT5, KRT7, KRT80, KRT81, KYNU, LAMB1, LGALS1, LGALS3, LIPA, LMNA, LMO7, LMTK3, LOXL2, LPP, LSR, LTBR, MACC1, MALL, MAP1B, MAP1LC3A, MAP2, MAP4, MAP7D1, MBNL2, MCAM, MFGE8, MICAL2, MLLT11, MMP24, MMP24OS, MPZL2, MSMO1, MSN, MVP, MYADM, MYH14, MYH9, MYL12A, MYL12B, MYL6, MYL9, MYO1B, MYO1C, MYOF, NAALADL2, NAMPT, NCKAP1, NCOA7, NEDD9, NEXN, NFIB, NIBAN2, NPTN, OCIAD2, OCLN, OPTN, PACS1, PALLD, PALMD, PAM, PARP4, PAWR, PCDH7, PCSK1N, PDLIM1, PDLIM7, PDZD8, PEA15, PERP, PFN1, PHLDB2, PKM, PLAU, PLOD2, PLP2, PLS3, PMEPA1, PPL, PPP1R14B, PRNP, PROM1, PSMA5, PTGFRN, PTMS, PXDN, PXN, RAB11FIP1, RAB32, RARRES1, RBPMS, RCN1, REXO2, RHOQ, RIPK2, RRAS, RRAS2, RRM2B, RSU1, RTL8C, S100A10, S100A11, S100A6, S1PR3, SBDS, SCD5, SCRN1, SDC4, SEC14L1, SEL1L3, SESN3, SFN, SH3BGRL3, SH3D19, SHKBP1, SHROOM3, SINHCAF, SLC20A2, SLC38A2, SLC39A10, SLC9D1, SMURF2, SOX9, SPATS2L, SPTAN1, SPTBN1, SPTSSB, SQSTM1, SRI, ST6GAL1, STIM1, STK17A, STK38, SVIL, SYTL2, TACC1, TAGLN, TAGLN2, TAPBP, TAX1BP3, TBCB, TEAD1, TES, TGFB2, THBS1, TIMP2, TINAGL1, TLN1, TMBIM1, TMEM43, TMEM9B, TMSB10, TMSB4X, TNC, TNFRSF12A, TNFRSF21, TPM1, TPM4, TRAM1, TRAPPC1, TRIM2, TRIM8, TRIP6, TSPAN14, TSPAN3, TUBA1A, TUBA1C, TUBB2A, TUBB2B, TUBB6, TXNRD1, UBE2D1, UBE2E3, UBE2H, VAT1, VCL, VIM, VWA5A, WDR1, WFDC2, WLS, YWHAH, YWHAZ, ZMAT3, ZMIZ2, ZYX
Column: 13058_2023_1617_MOESM2_ESM.xlsx-Table_S3-Unnamed_4

Genes (134): ABCC11, ADGRV1, AFF3, AGPS, AGR2, AGR3, AKAP9, ANKRD30A, ANKRD30B, ARF1, ATOSA, ATP8B1, AZGP1, B2M, BASP1, BCAM, BMPR1B, BPIFB1, BPIFB2, BST2, C6, CAPN2, CAPN8, CAPN9, CD63, CD74, CEACAM6, CHAD, COL9A2, COPA, COPG1, CRAT, CREB3L1, CST3, CTSD, CUEDC1, DENND1B, EFHD2, ELAPOR1, EPHX1, ESR1, ESRRG, EVL, FADS2, FBP1, FGB, FGD3, FGG, FMOD, GALNT7, GLRX, GLUL, GOLM1, GRB14, H1-2, H3-3A, H4C8, HMGCS2, HSPB1, IFI27, IGFBP4, IGSF21, IL6ST, ITPRID2, JTB, KAT6B, KLF4, KRT19, LASP1, LGALS3BP, LTAP1, LTF, MAPT, MBOAT2, MDM4, MLPH, MS4A7, MUC1, MUCL1, MYO1C, NAT1, NET1, NFKBIZ, NHERF2, NIBAN1, NR2F2, PAM, PDE4DIP, PIAS3, PIP, PLEKHS1, PPT1, PSD3, PTPRT, PYCARD, RCOR3, RNPEP, RRBP1, RUSC1, S100A6, SCGB3A1, SCUBE2, SEMA4A, SERPINA1, SHROOM1, SLC1A5, SLC44A4, SLC7A6, SMYD3, SNED1, SPTSSB, SRARP, STARD10, STARD13, SYCP2, SYT7, TBC1D9, TFF1, TFF3, THSD4, TIMP1, TMBIM6, TRIM8, TSPAN1, TSPAN13, TTC6, UGCG, UGT2B11, UHMK1, UQCRQ, VOPP1, WFDC2, ZBTB18, ZNF552
Column: 13058_2023_1617_MOESM2_ESM.xlsx-Table_S3-Unnamed_5

Genes (34): AFF3, AZGP1, BRINP3, CCND1, CLU, DUSP4, EEF1A1, ESR1, EZR, GATA3, HID1, HSP90AB1, HSPB1, IRF2BP2, KCNJ3, KDM5B, KRT19, KRT7, KRT8, LRP1B, MAGED1, MAGED2, MUC1, PBX1, PRSS23, S100A11, SCD, SEMA3C, SLC12A2, SLC7A8, SYNGR2, SYT1, TBC1D9, XBP1
Column: 13058_2023_1617_MOESM2_ESM.xlsx-Table_S3-Unnamed_7

Genes (281): ABHD12, ACAT2, ACTL6A, ACTR1B, AIDA, ALYREF, ANKLE2, ANLN, ANO1, ANP32B, ANP32E, ANXA5, ARPC5, ARPIN, ASF1B, ATAD2, ATL3, BANF1, BAZ1B, BIRC5, BLOC1S1, BRCA1, BRI3BP, BUB3, C2, CACYBP, CALM2, CALM3, CARHSP1, CASP2, CBX5, CCDC34, CCNE2, CCT5, CDC5L, CDK1, CDK2, CDK4, CDKN1A, CENPB, CENPF, CENPH, CENPN, CENPU, CENPX, CFL1, CHCHD2, CHRAC1, CISD2, CKS1B, CKS2, CLDN7, CNOT9, COMMD4, COPRS, CPT1A, CRTAP, CS, CSE1L, CSNK2B, CSPP1, DCTPP1, DDX39A, DEGS1, DEK, DHFR, DHTKD1, DIAPH1, DIAPH3, DKC1, DNAJC9, DNMT1, DTL, DUT, DYNC2I2, E2F1, ECT2, EIF2S2, EIF4EBP1, EIF4EBP2, EMP2, ERH, ERO1A, EZH2, FADS1, FAM111A, FAM111B, FAM20B, FANCI, FBL, FBXO5, FDPS, FEN1, FN3KRP, FUS, GGCT, GGH, GINM1, GLO1, GLRX2, GMNN, GMPS, H1-10, H2AZ1, H2AZ2, H2BC11, H3-3A, H4C3, HAT1, HAUS1, HDAC2, HELLS, HMGA1, HMGB1, HMGB2, HMGB3, HMGN2, HNRNPA0, HNRNPA3, HNRNPAB, HNRNPD, HNRNPF, HNRNPL, HNRNPUL1, HSP90AA1, IDH2, ILF2, IPO7, IPO9, IQGAP3, ITPR3, KIF20B, KIF22, KIFC1, KMT5A, KNTC1, KPNB1, LMNB1, LRRCC1, LSM3, LSM4, MACROH2A1, MAL2, MAPRE1, MATR3, MAZ, MCM2, MCM3, MCM4, MCM6, MCM7, MEA1, MELK, MIS18A, MKI67, MYBL2, NAA50, NAP1L1, NASP, NCAPG, NEMP1, NFATC2IP, NFIC, NR2F6, NRM, NSD2, NT5DC2, NUCKS1, NUCLEOLIN, NUDT21, NUP153, PA2G4, PAICS, PARP1, PATL1, PBK, PCBP2, PCLAF, PCNA, PGP, PGRMC1, PHF10, PKMYT1, PKP4, PLP2, PMF1, POLE3, PPIA, PPIF, PPM1G, PPP1CA, PRKACA, PRKDC, PSIP1, PSMG3, PTBP1, PTMA, RACGAP1, RAD21, RAD23A, RAN, RANBP1, RBBP4, RBBP7, RBBP8, REEP4, RFC1, RFWD3, RHEB, RIF1, RPA3, RRM1, RRM2, RUSC1, SAE1, SAMD1, SET, SF1, SF3B2, SF3B3, SF3B4, SHMT2, SIVA1, SKA2, SLC25A5, SLF2, SLFN13, SMC1A, SMC2, SMC3, SMC4, SNRPB, SNRPD1, SNRPE, SNRPG, SP1, SPIDR, SRSF2, SRSF3, SRSF7, SSRP1, STK24, STMN1, SUMO2, SUPT16H, SUZ12, SVIP, SYNE2, TAF15, TAGLN2, TBC1D10B, TIMELESS, TK1, TMEM106C, TMEM258, TMEM97, TMPO, TOP2A, TOPBP1, TPGS2, TPM3, TPR, TPX2, TRIM28, TRIR, TUBA1B, TUBA1C, TUBB, TUBB4B, TUBG1, TYMS, UBE2S, UBE2T, UNG, VAPA, VDAC3, VKORC1, VMA21, XRCC5, ZNF83, ZWINT
Column: 13058_2023_1617_MOESM2_ESM.xlsx-Table_S3-Unnamed_8

Genes (201): ABCF1, ACTN1, ANLN, ANO1, ANP32B, ANP32E, AP2B1, ARHGAP33, ARL6IP1, ASF1B, ASPM, ATL2, AURKA, BANF1, BARD1, BCL2L12, BIRC5, BRD8, BUB1, BUB3, C3, CALM2, CALM3, CBX5, CCDC34, CCNA2, CCNB1, CCNB2, CDC20, CDC25B, CDC27, CDCA2, CDCA3, CDCA8, CDK1, CDK16, CDK19, CDKN2C, CDKN3, CENPA, CENPE, CENPF, CENPH, CENPN, CENPW, CEP350, CEP55, CETN3, CIT, CKAP2, CKAP2L, CKAP5, CKS1B, CKS2, COMMD4, COX17, COX8A, DBF4, DCXR, DEPDC1B, DIAPH3, DLGAP5, DYNLL1, ECT2, EIF4G2, ENPP1, ESCO2, ESPL1, FOXM1, GAS2L3, GGH, GLRX5, GOT1, H1-10, H2AX, H2AZ1, H2AZ2, H3-3A, H3-3B, HDGF, HJURP, HMGB1, HMGB2, HMGB3, HMGCR, HMGN2, HMMR, HNRNPA2B1, HNRNPA3, HNRNPUL2, HP1BP3, IMMP1L, IQGAP3, JPT1, KIF11, KIF14, KIF15, KIF18B, KIF20A, KIF20B, KIF22, KIF23, KIF2C, KIF4A, KIFC1, KLF6, KMT5A, KNL1, KPNA2, LBR, LGALS1, LMNA, LMNB1, LMO7, LRRCC1, MAD2L1, MAPRE1, MARCKS, MAZ, MICU1, MIS18A, MIS18BP1, MKI67, MPHOSPH9, MTCL2, MYEF2, NCAPD2, NCAPG, NCAPH, NEK2, NEMP1, NEURL1B, NUCKS1, NUF2, NUSAP1, PARPBP, PBK, PLK1, PLP2, POU2F1, PPP2R5E, PRC1, PRR11, PTMA, PTMS, PTTG1, RACGAP1, RAD21, RAN, RANGAP1, RBM8A, REEP4, RETREG2, RFWD3, RGS12, RHEB, RIPPLY3, RNF5, RRM1, SAE1, SAPCD2, SGO1, SGO2, SHCBP1, SKA2, SMC2, SMC4, SPAG5, SPC24, SPC25, SPDL1, SPTBN1, STMN1, SUGP2, SUN2, TACC3, TAGLN2, TESMIN, TMEM106C, TMPO, TMT1A, TOP2A, TPX2, TRIM28, TRIP13, TROAP, TTK, TUBA1B, TUBA1C, TUBB, TUBB2A, TUBB4B, TXNRD1, UBALD2, UBE2C, UBE2S, UBE2T, VDAC3, YBX2, ZNF726, ZWINT
Column: 13058_2023_1617_MOESM2_ESM.xlsx-Table_S3-Unnamed_9

Genes (40): ADAM8, ANO6, AQP3, BASP1, BST2, BZW2, C4A, CACNB4, CALM1, CXCL14, CYP1A1, DACH1, DISP1, DNAJC1, DST, DUSP6, ECM1, EGLN3, ELP2, FAM241A, GPRC5A, GSTP1, IFI6, LIMCH1, MAOB, MLEC, NCAM2, ODC1, PPP1R15A, PSCA, RAB15, S100A14, SERPINI1, SNPH, SNX25, SOCS2, SSBP2, TOPORS, TSC2, TSPAN8
Column: 13058_2023_1617_MOESM2_ESM.xlsx-Table_S3-Unnamed_10

Genes (54): ASPM, AURKA, BIRC5, BUB1, CCNA2, CCNB1, CDC20, CDK1, CENPA, CENPE, CENPF, CENPU, CEP55, CKS1B, CKS2, DEPDC1, DLGAP5, FOXM1, H2AZ1, HMGB1, HMGB2, HMGN2, HMMR, HSP90AA1, HSP90AB1, IQGAP3, KIF20A, KIF2C, KIF4A, KIFC1, MKI67, NCAPG, NCAPH, NEK2, NUSAP1, PBK, PCLAF, PKMYT1, PLK1, PRR11, PTMA, PTTG1, STMN1, TK1, TOP2A, TPX2, TTK, TUBA1B, TUBB, TYMS, UBE2C, UBE2S, UBE2T, ZWINT
Column: 13058_2023_1617_MOESM2_ESM.xlsx-Table_S4-Supplementary_Table_2_Meta-ClustGSs

Genes (22): CCNE2, CDC6, CDK1, CENPU, DTL, DUT, E2F1, FAM111B, FEN1, GINS2, HELLS, MCM2, MCM3, MCM4, MCM6, MCM7, PCNA, RRM2, TK1, WDR76, ZNF367, ZWINT
Column: 13058_2023_1617_MOESM2_ESM.xlsx-Table_S4-Unnamed_1

Genes (29): A2M, APOE, CD59, CHI3L1, CITED4, CYP1B1, EEF1A1, GABRP, KRT14, KRT5, KRT6B, LTBP2, LTF, MGP, MYLK, NDRG2, NGFR, NTRK2, PTN, RARRES1, SAA1, SCGB1D2, SCGB2A1, SCGB2A2, SFRP1, SLC25A37, SPARC, STAC2, TNFAIP2
Column: 13058_2023_1617_MOESM2_ESM.xlsx-Table_S4-Unnamed_2

Genes (14): ACTA2, COL17A1, CXCL14, EFEMP1, IGFBP5, JAG2, LOXL2, MYL9, MYLK, PDGFA, SEMA5A, TAGLN, TIMP3, TPM2
Column: 13058_2023_1617_MOESM2_ESM.xlsx-Table_S4-Unnamed_3

Genes (25): AGR2, ALDH3B2, ANKRD30A, AR, CA12, CYP4Z1, FOXA1, GATA3, GMNN, KRT8, MLPH, MUC6, MUCL1, PLAT, PMP22, PRLR, PRSS23, SLC40A1, SPTSSB, TCIM, TFAP2B, TMC5, TMEM45A, TMEM45B, XBP1
Column: 13058_2023_1617_MOESM2_ESM.xlsx-Table_S4-Unnamed_4

Genes (14): ANXA1, ANXA2, FSTL1, KLK5, KLK7, KRT17, KRT23, KRT6B, LGALS1, S100A10, S100A11, S100A6, TACSTD2, TMSB4X
Column: 13058_2023_1617_MOESM2_ESM.xlsx-Table_S4-Unnamed_5

Genes (6): AGR2, CCND1, EEF1A1, KRT7, ST3GAL1, XBP1
Column: 13058_2023_1617_MOESM2_ESM.xlsx-Table_S4-Unnamed_6

Paper: PMC9942352 (part 3 of 3)
